Paper: PMC11912729
Source: Rummagene, which extracts columns of genes from supplementary tables. Genes are given as human symbols even where the study used another organism, and not in the table's order.

Column: 12967_2025_Article_6368.nxml-Table_1-Symbol; 12967_2025_6368_MOESM1_ESM.xlsx-S10-S10_Differential_Expression_of_IPF-Related_key_Genes_at_the_Single-Cell_Level; 12967_2025_6368_MOESM1_ESM.xlsx-S11-Unnamed_6; 12967_2025_6368_MOESM1_ESM.xlsx-S12-Unnamed_10; 12967_2025_6368_MOESM1_ESM.xlsx-S13-Unnamed_1; and 1 more
Genes (6): ANO9, BRCA1, CCDC200, EZH1, FAM13A, SFR1

Column: 12967_2025_6368_MOESM1_ESM.xlsx-S5-S5_Identification_of_Genes_Causally_Linked_to_IPF_through_MR; 12967_2025_6368_MOESM1_ESM.xlsx-S6-S6_Genes_Causally_Associated_with_IPF_Identified_from_the_Discovery_Dataset_Global_Biobank_Using_SMR; 12967_2025_6368_MOESM1_ESM.xlsx-S7-S7_Genes_Causally_Associated_with_IPF_Identified_from_the_Duplication_Dataset_Finngen_consortium_Using_SMR
Genes (111): ADD1, ADGRE2, ADGRE5, AHRR, ANO9, ANXA4, ARL17A, ASPSCR1, ATP5MK, ATP6V1G2, B4GALNT4, BCO2, BET1L, BRCA1, BRME1, C2orf76, C6orf47, CALHM2, CCDC200, CCR10, CD151, CFAP58, CLEC17A, COL17A1, CTSD, CYP4F12, DDAH2, DHX8, EZH1, F13A1, FAM13A, GHRL, GIPC1, GIT1, GNL1, GPRIN3, GSTO1, GSTO2, HERC3, HLA-C, HLA-G, HRAS, HSPA1B, IFITM10, IGF2, IL18, IL27RA, ITPR3, KDM4C, KLHL29, LEMD2, LRRC37A, LRRC37A2, LSP1, LST1, LTA, LTB, LY6G5B, LY6G5C, MICB, MLF2, MRM2, NAP1L5, NDUFB7, NFKBIL1, NKD1, NLRP6, NRM, NSF, P2RY14, PBX2, PDCD11, PGLYRP2, PIWIL4, POLR1H, POU5F1, PPM1K, PPT2, PRRC2A, PRRT1, PTDSS2, RASSF7, RBM33, RCAN1, RPLP2, RREB1, RUNDC3A, SFR1, SH3PXD2A, SIK2, SKIC2, SLK, SNCA, SON, SPSB2, TCF19, TECR, TIGD2, TMEM86A, TNF, TRIM39, TRNT1, TSPAN4, VARS2, VAT1, VPS9D1, WNT3, ZBTB22, ZNF333, ZNF675, ZNF875

Column: 12967_2025_6368_MOESM1_ESM.xlsx-S8-S8_Expression_levels_of_key_genes_in_bulk_RNA-seq_datasets
Genes (5): ANO9, BRCA1, EZH1, FAM13A, SFR1

Column: 12967_2025_6368_MOESM1_ESM.xlsx-S11-S11_Genes_Significantly_Affected_After_Virtual_Knockout
Genes (530): A2M, ADGB, AFDN, AGR3, AHNAK, AK1, AK7, AK9, AKAP12, AKAP14, ALDH3B1, ALOX15, AMBRA1, ANKFN1, ANKRD66, ANKUB1, AOPEP, APOO, APP, AREG, ARHGEF12, ARMC2, ARMC3, ATP5IF1, B9D1, BAIAP2L1, BBOF1, BEX3, BTG2, C11orf16, C11orf97, C12orf57, C12orf75, C1QA, C1QB, C1QC, C1R, C1S, C1orf21, C20orf96, C21orf58, C22orf15, C6, C6orf118, C7orf57, C7orf78, CABCOCO1, CALD1, CAPS, CAPS2, CAPSL, CATSPERD, CAV1, CAV2, CAVIN1, CAVIN2, CAVIN3, CC2D2A, CCDC146, CCDC17, CCDC170, CCDC181, CCDC30, CCDC33, CCDC40, CCDC74A, CCDC74B, CCDC78, CCDC80, CCL5, CCN1, CCN2, CCP110, CD164L2, CD24, CD320, CD69, CD93, CDHR3, CDHR4, CDKN1A, CDS1, CEBPD, CENPM, CEP126, CES4A, CETN2, CFAP100, CFAP144, CFAP206, CFAP210, CFAP221, CFAP251, CFAP263, CFAP276, CFAP298-TCP10L, CFAP300, CFAP43, CFAP44, CFAP46, CFAP52, CFAP53, CFAP54, CFAP57, CFAP65, CFAP69, CFAP70, CFAP74, CFAP77, CFAP90, CFAP91, CFAP95, CFAP96, CFH, CHCHD3, CHD9NB, CHST9, CIB1, CIBAR2, CIMAP1B, CIMAP3, CIMIP1, CIMIP2B, CKB, CLDN3, CLDN4, CLEC10A, CLIC6, CLU, CLXN, CNN3, COL1A1, COL1A2, COL3A1, COL4A2, COL6A1, COL6A2, COX7A1, CRACDL, CREM, CRIM1, CRIP2, CRISPLD2, CST7, CTTN, CTXN1, CXCR4, DAW1, DCBLD2, DCDC1, DCN, DEPP1, DLC1, DMKN, DNAAF1, DNAAF11, DNAH10, DNAH11, DNAH12, DNAH2, DNAH3, DNAH5, DNAH6, DNAH7, DNAH9, DNAI1, DNAI2, DNAI3, DNAI4, DNAI7, DNAL1, DNALI1, DPCD, DPYSL3, DRC1, DRC10, DRC12, DRC3, DRC9, DSTN, DTHD1, DUSP4, DYDC2, DYNC2H1, DYNC2I1, DYNLL1, DYNLRB2, DYNLT4, DYNLT5, DZIP3, ECE1, ECRG4, ECT2L, EEF1A1, EEF1B2, EEF1G, EFHC1, EGFL7, EGR1, ELF3, ELK3, EMP1, EMP2, ENAH, ENKUR, EPAS1, EPB42, ERICH3, ETS1, EXOSC7, FABP6, FAM114A1, FAM174A, FAM216B, FAM227A, FAM229B, FAM81B, FANK1, FBLN1, FCN1, FGF14, FGFR1, FHAD1, FKBP9, FOXJ1, FRMPD2, FSTL1, FXYD1, FXYD3, GADD45A, GAS6, GEM, GNG11, GON7, GPR162, GPR183, GPRC5A, GSTA1, HDAC7, HEG1, HES1, HES4, HOATZ, HOPX, HSPBP1, HYDIN, ID1, ID3, IFITM2, IFITM3, IFT172, IFT22, IFT25, IFT27, IFT38, IFT54, IFT57, IFT81, IFT88, IGFBP4, IGFBP5, IGFBP6, IGFBP7, IK, IL1R1, IL1R2, IL32, IL6ST, ISG20, ITPKC, JAG1, JUNB, KIAA2012, KIF19, KIF21A, KIF9, KLHDC9, KRT18, KRT8, LBH, LDLR, LDLRAD1, LIAT1, LRRC10B, LRRC23, LRRC46, LRRC51, LRRC71, LRRIQ1, LTBP4, LUM, LXN, MACF1, MAGED1, MAGI1, MAMDC2, MAP1LC3A, MAP3K19, MAPK10, MAPK15, MARCKSL1, MAST4, MCEMP1, MDK, MECOM, MEF2C, METRN, MGP, MICOS10-NBL1, MLF1, MMP2, MNS1, MOK, MORN2, MORN3, MORN5, MRPS31, MS4A8, MT1E, MT1M, MT1X, MTUS1, MUC4, MYC, MYL9, NBEA, NBEAL1, NCKAP1, NDRG1, NEDD4L, NEK10, NEK11, NEK5, NFIA, NFIB, NHERF2, NME5, NNMT, NOP53, NPHP1, NUDC, NWD1, OCIAD2, ODAD1, ODAD2, ODAD3, ODAD4, ODF2L, OMG, OSBPL6, OSCP1, P4HTM, PACRG, PALLD, PALM2AKAP2, PAWR, PCDHGA1, PCOLCE, PDE4D, PDLIM4, PERP, PIERCE1, PKIB, PKIG, PLAC8, PLAC9, PLEKHA6, PLEKHA7, PLPP2, POLR2I, PPA1, PPFIBP1, PPIL6, PRAF2, PRDX5, PRSS23, PSENEN, PTGDS, PTK2, PTPRK, RAB36, RABL2A, RABL2B, RALGAPA2, RARRES2, RBPMS, RCN1, RETN, RFX3, RGS2, RGS22, RHOBTB3, RIIAD1, RNLS, ROPN1L, RP1, RPGR, RPL10, RPL10A, RPL13, RPL13A, RPL17-C18orf32, RPL18, RPL21, RPL23A, RPL24, RPL29, RPL3, RPL30, RPL31, RPL32, RPL34, RPL35A, RPL36A, RPL37, RPL4, RPL41, RPL5, RPL6, RPL7, RPL7A, RPLP0, RPS10-NUDT3, RPS12, RPS14, RPS15A, RPS17, RPS18, RPS23, RPS27, RPS27A, RPS3, RPS3A, RPS4X, RPS6, RPS7, RPS8, RSPH1, RSPH4A, RSPH9, RUVBL2, S100A16, SAXO2, SELENOM, SERPINB9, SERPINE1, SERPINF1, SERPINH1, SLC2A3, SLC35F1, SLC38A1, SLC44A4, SLFN13, SMIM22, SNTN, SOCS2, SOCS3, SORBS2, SPA17, SPACA9, SPAG1, SPAG16, SPAG17, SPAG6, SPAG8, SPARC, SPARCL1, SPATA17, SPATA18, SPEF1, SPEF2, SPMIP6, SPON2, SPRY1, SPSB1, SPTBN1, SSBP2, STK33, STMND1, STOML3, SYNE1, SYNE2, TACSTD2, TCF4, TCIM, TEAD1, TEKT1, TEKT2, TFPI, TIMP3, TM4SF1, TMC4, TMC5, TMEM190, TMEM232, TMEM67, TMEM98, TMT1A, TNFRSF12A, TOB1, TOGARAM2, TPM1, TPM2, TPPP3, TRIP13, TSC22D1, TSGA10, TSPAN1, TSPAN13, TSPAN19, TSPAN6, TTC21A, TUBA4B, TUBB4B, TUSC3, TXNRD1, UBXN10, UFC1, VGLL4, VWA3A, VWA3B, WDR38, WDR54, ZBBX, ZBTB16, ZBTB20, ZFP36, ZFP36L1, ZMYND10, ZNF473
